Paper: PMC4667522
Source: Rummagene, which extracts columns of genes from supplementary tables. Genes are given as human symbols even where the study used another organism, and not in the table's order.

Column: 12864_2015_2235_MOESM8_ESM.xlsx-Sheet1-Additional_file_8_Primer_sequences_used_in_RT-qPCR
Genes (13): SIDT2, RABGGTA, C1orf226, TEN1, CTBS, HARS2, TAGLN, CDK3, C1QTNF3, DHRS1, NOS1AP, AMACR, ZMAT2
